Gene lists read by software from the paper's tables and supplementary files (Rummagene). Names were converted to human gene symbols, whatever the organism studied; row order is not kept.

Genes (75): BIRC5, FAM171B, PBK, PSMB2, RNF2, IL6, DIRAS1, TNFRSF13C, TEX14, PSMB5, KPNA2, TUBB, ETV4, TRAF3IP3, PSMB11, ENO2, PSMD4, STAT3, LTBP1, ZNF143, PSMA7, SEMA4A, PSMD14, VCP, RNASE6, SLC39A14, FRK, PSMC4, GUSB, PLEK, CEP55, SUSD6, ITGB7, TMEM107, NRN1, CD27, AMPD1, UGT3A2, SKA2, ITPRIPL2, GPI, XPO1, FOS, RFC3, MYO9B, CTAG1B, TBP, MYC, RNFT2, CD53, IFITM1, FLNB, IKZF3, IL5RA, ITGA6, IRF4, RCN3, MTMR14, GAPDH, LAMA5, BSG, KIF1C, PGRMC2, EMC9, G6PD, PSMB4, IKZF1, TUBA1A, ABCF1, TLR4, DDR2, CCR5, PRR11, FCMR, DEPDC1
Column: BNEO_NEO-2024-000380-mmc4.xlsx-Design_Details-nCounter_Elements_Design_Details

Genes (77): TUBA1A, SEMA4A, TBP, LAMA5, BIRC5, SUSD6, IL5RA, PRR11, G6PD, GUSB, XPO1, MYO9B, PSMD14, PSMA7, FAM171B, CTAG1B, TLR4, SLC39A14, AMPD1, ZNF143, TMEM107, RNF2, PSMD4, CEP55, DEPDC1, LTBP1, TRAF3IP3, EMC9, PSMB5, MYC, FLNB, PSMB2, CCR5, CRBN, NRN1, PGRMC2, CD53, TOP6BL, TUBB, PSMC4, FCMR, BSG, DDR2, ENO2, IRF4, KPNA2, IKZF3, RNFT2, FRK, IKZF1, STAT3, SKA2, VCP, DIRAS1, TNFRSF13C, ETV4, MTMR14, TEX14, PLEK, RNASE6, PSMB4, PSMB11, ITGA6, ABCF1, IL6, IFITM1, FOS, CD27, ITPRIPL2, ITGB7, KIF1C, PBK, UGT3A2, RCN3, GPI, GAPDH, RFC3
Column: BNEO_NEO-2024-000380-mmc4.xlsx-Design_Details-Unnamed_8

Paper: PMC12221632
